Paper: PMC4907800
Source: Rummagene, which extracts columns of genes from supplementary tables. Genes are given as human symbols even where the study used another organism, and not in the table's order.

Column: v1.xml-Table_1-Top_up-regulated_molecules
Genes (8): MMP12, IBSP, XDH, FGF23, SLAMF7, MMP1, MAP3K19, MMP13

Column: v1.xml-Table_1-Exp_Value_1
Genes (10): MYH7B, USH2A, MPZ, SORCS1, THRSP, SRCIN1, PCDHAC2, HHIP, CYP2D6, DAPL1

Column: v1.xml-Table_2-Top_up-regulated_molecules
Genes (9): FGF23, MMP1, GPR158, SIRPB1, KRT8, IL6, APLN, PRND, HMGA2

Column: v1.xml-Table_2-Exp_Value_1
Genes (8): FGFBP1, SRCIN1, MARCO, ALKAL1, MYH7B, SCIN, DAPL1, CNMD

Column: v1.xml-Table_3-Top_up-regulated_molecules
Genes (6): TLDC2, BSG, COL25A1, TCN1, KRT8, PRPH

Column: v1.xml-Table_3-Exp_Value_1
Genes (5): LIPA, ZNF483, PDILT, EXPH5, KLHL14
